Paper: PMC8702316
Gene lists read by software from the paper's tables and supplementary files (Rummagene). Names were converted to human gene symbols, whatever the organism studied; row order is not kept.

Column: BMRI2021-2602322.nxml--Unnamed_0
Caption: checkpoint gene sets, cancer-related antigen genes, cytokine-related genes, and major histocompatibility complex (MHC) genes (**Table 3**)  Correlations between MYOF expression and markers of activated T cells (TIMER)CorCD8+ADRM1AHSA1C1GALT1C1CD69L2RBCETN3CSE1LGEMIN6MPZL1TIMM13PIK3IP1CD4+AIM2BIRC3BRIP1CCL20ESCO2ETS1CCNB1EXO1IARSKIF11KNTC1NUF2PRC1RGS1RTKN2SAMSN1
Genes (28): BRIP1 BIRC3 PIK3IP1 CD69 AIM2 CCL20 CD4 MPZL1 IARS1 CCNB1 ETS1 RGS1 TIMM13 CSE1L EXO1 SAMSN1 NUF2 RTKN2 ESCO2 KIF11 PRC1 C1GALT1C1 CD8A CETN3 AHSA1 GEMIN6 KNTC1 ADRM1
